Paper: PMC8211288
Source: Rummagene, which extracts columns of genes from supplementary tables. Genes are given as human symbols even where the study used another organism, and not in the table's order.

Column: ppat.1009644.s015.xlsx-Sheet1-ATF4
Caption: for genes resistant to translational repression by phosphorylated eIF2α (p-eIF2α) (Materials and Methods and **S4 Table**)  List of genes classified as translationally resistant to eIF2α phosphorylation, based on Andreev et al [18].The first column shows the human genes classified as p-eIF2α-resistant by Andreev et al (excluding those from IRESite, which were not found to be p-eIF2α-resistant in their study). The list of genes used for the enrichment analysis, displayed in the second column, was generated by identifying mouse homologues of the human genes using the NCBI Homologene database [Database resources of the National Center for Biotechnology Information. Nucleic Acids Research 44, (2016)]. Genes which were significantly more efficiently translated during MHV infection compared to mock infection are highlighted in bold.(XLSX)  Click here for additional data file
Genes (25): AASS, ATF5, AZIN1, CDK16, CPS1, DDIT3, DEDD2, DIAPH1, DNTTIP2, HOXB2, IFRD1, JUN, MIEF1, PCNX4, PPP1R15A, PPP1R15B, PRNP, PTP4A1, RMI2, SELENOK, SLC35A4, SRC, UCP2, XBP1, ZNF746
